Gene lists read by software from the paper's tables and supplementary files (Rummagene). Names were converted to human gene symbols, whatever the organism studied; row order is not kept.

Genes (649): TRAPPC6A WNK4 RORC MUC15 ERBB2 MLLT6 VWA2 RSPH1 SLC51A TOB1 MED24 EFHD1 OPLAH ZDHHC9 PRSS8 RGL2 MLPH ASS1 CASP14 PHGDH THEM6 C1orf226 RASEF DEGS1 DSC2 SLC25A4 EIF2B4 KCNK1 GALNT6 PPP1R1B FADS2 SYAP1 RHOV C6orf132 KRT18 ZNF3 ZNF692 HSPE1 FADS3 PEX11A CLDN7 NQO1 IGSF9 ECHDC3 SLURP1 CASC3 ARPC1A CBX2 REPIN1 ARPC1B ORM2 FOXO6 LDOC1 EPS8L2 GLYATL1 DUSP8 FAM110A CHML CLDN4 MUC20 TBX3 VANGL2 CGN KIF12 CEACAM1 NAMPT TMEM132A RELL2 EFS SPDEF TMEM125 DDB1 EPHB4 GRHL1 C16orf89 FAHD2B GGT6 CEP95 RTKN JPT2 LRRC26 SPMIP5 C2orf72 CLU ITGB8 NRSN2 PLXNB3 PAQR4 CRABP2 PRR15L CD9 CACFD1 VLDLR CACNG4 SLC39A11 MYEF2 SERINC2 FUT2 TP53I11 DKC1 IGSF3 ZC3HAV1L MGP PGAP3 S100A14 TMC4 AP4M1 COL9A2 KIFC2 KRT23 CSNK2A3 HOXB13 RASD2 RBP1 LAMA5 MUC1 OAT AIF1L FGB PYCR1 LBP TFAP2B WNT7B LPIN3 TFF3 PLPP2 ENAH SLC38A1 MAPK15 CALML5 ZNF750 PILRB SULT2B1 TRIB3 SLC5A6 TPD52 MLN TOM1L1 TEN1 PPP1R1A DNAL4 CLDN8 LAGE3 GOLT1A HDGF TKFC PLXNB1 POP7 HSPA1B ARL16 TMEM45B EGF NDUFB9 SCNN1A ATP5MF RARA EPPK1 IRX3 CISD3 PLEKHH3 ORMDL2 CDC6 CRISP3 PLAAT3 GPD1L MAL2 SELENBP1 TMEM79 DDR1 OCIAD2 NR2F6 RARRES1 TJP3 TTC36 RHOD HCAR1 PPP1R35 MTRES1 CPD IGFBP2 AGT RTL8A UBE2C SUSD2 LY6K TRIM29 TMEM25 GJB1 ANGPTL4 DNAJC22 HOXC10 TGFB2 ELMO3 KRT7 PRLR RAD21 CREB3L1 EPS8L1 PCBD1 TFAP2A TOP2A SRCIN1 GPRC5A ANXA9 SPTSSA CETN2 NFIB S100A1 CRISP2 NDRG1 PABPC1L PRRT3 TMEM9 PPP1R13L CLDN3 AAMP PROM2 CHMP4C RAP1GAP MIF C1orf122 TM4SF1 APP WFDC2 PERP GSDMB SLC39A6 CYP4B1 SHROOM1 PARD6B RDH10 OCLN BBOX1 TMEM184A GLYATL2 FOXP4 LRRC42 TBC1D3B AP1S1 CIMAP3 CCDC120 THRA ALDOC RAPGEFL1 KRT80 BCS1L CYP4X1 MEX3D CX3CL1 OR2A7 MSL1 ARHGEF38 PLXNA3 PPL SLC5A1 TLE2 TC2N HOXD8 ANXA3 FAM131B CDC42BPG DHCR24 LRRC75B EPHA1 PRG2 MEX3A ESRP1 TMEM141 SYNE4 SDC4 PRR36 KCNJ11 PEG10 ST14 EHF GAL3ST2 PAK4 C1orf210 CP OBSL1 SCGB2A1 ERBB3 LRATD1 PROM1 WWC1 RWDD2B CD24 LRATD2 SLC44A4 PCYT2 SOX9 VNN2 SOD1 PRSS22 RNF208 TMEM138 TSKU LYNX1 EPCAM VEGFA PLEKHG6 NME6 TMEM38A HPN SLC25A10 SCRIB CDH1 GALNT3 PPDPF C17orf58 TIMCC ETNK2 CYB5A SRD5A3 KRT8 TK1 SLC4A11 MAGED1 TMPRSS4 PLAAT4 KRT4 HILPDA PIP LTF PTK6 RAB15 C9orf152 MUCL1 ERP27 MORN2 GATA3 EPB41L5 FUT3 IRX5 SH3BP4 EDN2 KBTBD7 HMGCS2 CXADR TNNT1 ZSCAN25 FN3K RNF183 CAPN13 GPR160 SPINK8 NHSL3 S100A9 P2RY2 CCDC160 TNFRSF12A DSTN CDC50B KRT28 TMEM258 CYP4Z1 SACK1A SMARCE1 AQP5 CHI3L2 STAC2 ACOX1 SORT1 HOXB9 SNCG SACK1D ANO8 DSG2 LARGE2 ARHGEF16 KRTCAP3 PHYH TMUB1 CFB GRTP1 TCEA3 C1orf115 ARHGEF35 S100A8 TMEM238 CRACR2B ABHD11 AGRN PITX1 MCAT PDP1 PAQR6 ZG16B RDH13 CABLES2 STX3 SLC34A2 COMTD1 SMIM22 STARD10 RAB25 TMEM54 ATP6V0E2 RHPN1 HOXD1 LRWD1 ENTPD2 TCAP ADCY6 PCGF2 MESP1 LZTS3 FLAD1 ANKRD50 HOXD4 METRN CASP6 ATG5 LLGL2 IL17RE SH2D3A CRB3 NANOS1 ZNF860 TMC5 ESRP2 STEAP3 MAPK8IP1 PGRMC2 EFNA3 QRSL1 RAB3D SPINT2 NPNT LRRC45 ATP1B1 TM7SF2 GABRE ROGDI INAVA CCDC86 CDK16 PDZK1IP1 ZSCAN21 CDC42EP4 KDF1 GJC3 BPIFB1 ZNF552 MPZL2 SACK1F SLC50A1 MIEN1 FXYD3 PHLDA2 STBD1 TMEM97 ARHGEF5 PLEKHF2 BNIPL GPX2 MB TBC1D16 CNGA2 PTPRF ORM1 LRRC61 AP1M2 RIPK4 MPC2 PODXL2 SOD3 TACSTD2 TMPRSS13 SLC33A2 ALDH3B2 PKIA IGSF8 SYT7 SBSPON GPRC5C RND1 BAMBI CCDC9B DNAJB2 SLPI ADGRG1 EFNA1 EFNA4 ELF3 IDH2 BSPRY AARD HEBP2 BIK CERS4 TTC39A ZNF425 FOXA1 SPEG CBX4 EIF4EBP1 RAB17 TRPS1 BICDL2 PIGR GABRQ KLF5 INHBB DTX4 SEC63 E2F5 ASPH DHCR7 THNSL2 RIDA B4GALNT4 CDCP1 IRF6 CTXN1 DHRS11 JUP MGST1 GIPC1 HSPD1 GSTM3 MANSC1 CLEC3A MS4A15 CHST1 FASN GPT2 EBPL VGLL1 CYB561 FTH1 SCGB1D2 TRPV6 TRIP6 CACNB3 C1orf116 CLGN ITGB6 STARD3 N4BP3 PACSIN3 GRB7 DEFB1 CANT1 ORMDL3 ZNF649 SQLE LRRC31 PKP3 EVPL HDLBP SOX11 PAX9 SC5D BACE2 INPP5J LAPTM4B IFT22 ST6GALNAC2 PGRMC1 PIP4K2B AK4 MARVELD2 TSPAN15 NEU4 RAP2C DSP PCDHB3 ART3 AZGP1 SLC35C1 CITED4 SH3YL1 TAF6 FGG GPC2 DBI WDR45B NRBP2 RTL8B REEP6 SLC52A3 RASSF10 MAPK8IP2 MCM4 ZKSCAN1 LMTK3 TMPRSS3 RASL11A ZNF239 CADM4 RCAN1 DBNDD1 SERPINA3 CAMSAP3 GSDMC SACK1H HID1 TNS4 SERTAD4 PI3 MOSPD3 EEF1AKMT4 USP36 MARVELD3 GGH STX19 STK36 LSR CNKSR1 FAM110C WIPF2 TFAP2C PSMD3 BCAM PEG3 QSOX1 IQANK1 PADI2 CLDN1 PRPSAP1 TSTD1 PABPC1 SYPL1 LSM14B CDS1 SIX1 C11orf52 LAD1 OAZ3 TMED3 TMEM139 KRT15 CBX8 LYPD3 DEGS2 PPP1R16A IFT70A SCGB2A2 PRRG4 CSF3R TPD52L1 NECTIN4 SPINT1 SYDE2 EPO TRAF4 SAPCD2 CREB3L4
Column: 12915_2023_1658_MOESM6_ESM.xlsx-1_Differential_expression_genes-Gene_Symbol; 12915_2023_1658_MOESM6_ESM.xlsx-3_Upregulated_genes-The_upregulated_genes
Caption: genes (FDR < 0.01 and log2 fold-change > 1) of PACSI-identified spots (Additional file **6**)  Additional file 6. Table with differential expression genes in PACSI-identified spots associated with poor survival versus all other spots. Table with the Reactome pathways enrichment of upregulated genes in PACSI-identified spots associated with poor survival. Table with full list of the upregulated genes in PACSI-identified spots associated with poor survival versus all other spots

Genes (890): RPL29 TNFRSF13B DDOST DNLZ PAFAH1B3 ERCC2 LYAR AIRIM ZNF48 RPL35A PRADC1 P4HTM UAP1L1 MZT1 TMEM176B EEF2 TRAPPC2L TCF3 SNRPF PHYH ARMC1 RPS15 HSPE1 DHRS4L2 ICMT SUPV3L1 MAL DUT CD79B XCL2 PPIH OCIAD2 FBP1 MRPS18B JMJD8 JMJD4 IRF8 EIF3G CCDC50 DEMA1 RPL28 GEMIN4 FUT4 ZNF302 SIT1 RPS27 IMMT CCL3L3 BLK BHLHE41 SAMM50 PIDD1 DEGS2 ASGR2 PSMC3 CDKN2A VCAN LMNTD2 RPL10A NIPSNAP3A FCER2 FZD5 CYP2S1 RPL27 GIMAP7 PLD4 ATRAID NCOR2 DUSP7 TBCCD1 HLA-DPB1 HSPD1 RPL30 MARCO CBY1 CNR2 RPL35 ZMYND19 GPATCH11 DUS3L CCT8 GGA2 NUCLEOLIN MRPL37 SCRN2 GGCT SCIMP PPA1 RPS10 DTX3 RITA1 RBM45 RPS6 PPIA HRAS LPXN DNAJC30 RPL36A NT5DC2 FOLR2 TMEM256 LAX1 RPL27A POLR3H GZMK PIGP SSRP1 CDK5 NOLC1 IL27RA MT-CO1 PLEKHF1 HINT2 ZBTB10 MYDGF CCDC28A GSTP1 HLA-DMB MPHOSPH6 RPS14 HLA-DRA CDC25B IKZF3 TIMM10 UQCC5 DDX1 NOA1 DNAJC19 ZNF154 AEBP1 RNASE2 DNAJC10 RPA4 SMYD5 TRAPPC6A RPL14 RPS3A CYB5A ASF1A HOXB2 CCR2 MATK RPL32 MRPL12 CD24 XPA FAM162A RPS13 ZNF548 NOP16 RPL19 CD22 MPI HLA-DRB1 PLPP5 CD7 HOPX DPH5 RUNX3 ANXA6 STOML2 MRPL10 CCR6 RIC3 CETN3 IMP3 SFR1 FGFRL1 ZNF513 YDJC HLA-DMA ZNF593 NOB1 PDCD5 MAP3K12 MRPL17 NOL6 TESK1 PJA1 RAD23A TCEAL1 COQ4 GPS1 CD8B TMEM147 RANGRF CRIP1 MYCL ELAC1 NSUN4 MRPS11 GAMT CD74 ZSCAN9 HSPBP1 HBB SSB CENPB CD52 PYURF SLAMF7 EREG ALDH3A2 ZNF32 PDCD7 RANBP1 MZB1 RPL18A ATXN7L3B CALHM2 NKX3-1 TRAF5 RRP9 SUPT7L ADPRH RPL37A C1QBP CD3E WNT10A STARD4 PRMT1 EVL OSBPL7 CTSF EIF3L TBX21 NAGPA ZNF649 THEM6 RHEBL1 TMEM102 NDUFB2 FBXL8 TMEM186 VDAC1 SEMA7A RPL24 STMN1 RPL10 MRPL19 KLRC3 IGSF8 HBA2 RPL37 LCK PET117 VEGFB MED9 CHCHD10 FUOM PARP2 CD27 TOE1 DPH2 RPL4 RPLP1 NUDT2 VMA22 CD69 CNFN RAN CD160 CNPY4 NACA IFNG NUDT15 HOXB4 WDR36 PRMT6 ITGB7 BOP1 FCRL5 FAM20C RRP1B WDR43 CD70 PUSL1 COX7C ANXA2 RRAS C8orf33 TYW3 ZNF584 ZNF331 PMVK SURF2 MIF BOD1 KLHL42 WDR5 ZNF639 FAHD2A RPL22 CYP2R1 METRN MRPS16 POLD2 PDHB BCCIP PORCN TMEM42 EEIG1 PIGM GPR183 TRMT13 RPS28 RPS16 EIF2B1 ALG3 NMUR1 SDR39U1 SLFN12L KCNN4 SPIB NOM1 RPL15 KLRB1 CD200 MRPS23 SLC25A38 PLXNA3 PHPT1 HBA1 RPLP2 PGRMC1 CFAP97 DPAGT1 TSEN54 ZNF598 PSMG1 CXCR5 RPL5 TMSB10 CD19 CD244 EEF1B2 EIF3F GIMAP6 REXO2 PPM1K RPL21 MTG1 APEX1 SUMF2 CD79A FSTL3 ENGASE MLST8 PRIM1 EXOSC8 CCDC167 FZD2 FAM177B TRIM7 RPL11 RPL26 TMEM134 SSBP4 BDH2 NSA2 ADGRG1 RPL13A ZNF860 COX6C PEA15 AIMP1 KIR2DL3 THOP1 AHNAK CDCA4 SLAMF6 TMA16 ANKRD39 EHMT2 ZNF518B MYC RPS17 HSPH1 PAOX GZMB FCRL2 HSD17B8 POLR3D GDAP2 P2RY10 FGD2 EBAG9 SRPRB C12orf57 ABCE1 LY86 MS4A1 DEXI IFRD2 TIMM13 TSLIG3B CD320 ZBTB41 HAUS5 PARP1 USP21 NICN1 DPP3 PTPMT1 SIGLEC10 PDZD11 CCR7 DTYMK RPS25 TUBGCP5 CCDC157 ENDOG CEBPG RPL18 ACYP1 ZNF703 FBXO21 TXK PYROXD1 RPL7A ERAL1 NUDT18 CLUH CKS1B CXCR3 HSD17B10 SSBP1 PPIL1 KATNBL1 LDHB CENPH NSMF ISOC2 RNASEH1 TRMT61B MTX3 QRSL1 MDH1 CUTA S1PR5 RAD17 TSR2 CCDC106 SLC25A6 NME1 DNAAF1 NOP56 HLA-DQB1 MRPS30 TCL1A SYNC NUBP2 ETS1 ZNF22 TMEM209 COPZ2 RRN3 TRIB2 POLR1E ATP6V0E2 SNRPD2 LETMD1 MRTO4 CPSF4 SMC2 CD247 EXOSC5 RPS3 SNRNP25 ITM2A ABHD14A RPL36 KLRF1 IRF2BP1 NEIL2 GRWD1 HNRNPA1L2 EMC1 NME2 EEF1A1 RMDN3 WDR77 IL2RB SEPHS1 KLRG1 EXOG SLC25A4 NT5C3B DPP7 RPL41 MRPL57 PHB1 HINT1 SLAMF1 PRR5 TTC16 SH2D1B GZMH IL32 BCL11A NXPH4 TRMT61A COA3 VPREB3 TCEAL8 LSM2 GNL3 NEK3 RPS4X TNFRSF4 G6PC3 MRPS12 MRPS17 BCL7A ZNF749 ZNF76 MPEG1 HLA-DQA1 HMGN3 ZNF426 PASK CD2 CYP4V2 CD163 LMAN1 MMP23B CENPM METAP2 CX3CR1 SRP72 RPSA GSPT2 EOMES RPS20 ACAA2 ERP29 TMEM126A MRPL14 MIS12 IL7R DNAJA3 PEG10 C15orf61 UTP3 PTMA SPON2 GZMA PRCD ITM2C ADISSP CTSW FLYWCH2 TOMM5 IFT27 RPS2 MT1E PTGDS CCDC137 FCRL6 CLEC4G PNOC DDX54 EID2 MRPL3 HINT3 FCMR TFAP4 NOP58 AKR1B1 RPS24 FBXO4 RNF126 CD3D SCAMP3 UGDH SEC11C GFER CRELD1 RWDD2B REXO4 APOBEC3C GPER1 FCRLA CD3G CCT4 TRAF4 CCL4 CXXC5 RPL39 NOC2L PCBD1 ACP2 CLEC17A KLRC1 OAF SDF2L1 ARMCX5 ACTR1B CD8A PNO1 ZCCHC18 STMN3 KBTBD8 EXTL2 RPP25 RPL23 EIF3E BANF1 AFG3L2 PON2 CES1 B4GALT7 WDR11 CYCS NKG7 CD4 LSR HLA-DOA CNPY2 SMYD4 ENOPH1 ATP13A2 RNF125 KLRD1 RHOH CLIC3 TFPT PRDX1 TCTN3 ZBTB32 THBS1 COMTD1 NAALADL1 HIRIP3 RPS7 HNRNPA1 SCX FH TIMM44 HACL2 NDUFA9 TNNT1 GNLY NSMCE3 ANO8 FANCE FBL IFT57 ZNF562 SDHAF1 METTL17 SRP68 RPS12 RRP7A IGLL5 HYLS1 CPOX TMEM141 SLC27A4 CD40 PGAM5 TMEM14A RIOK2 NABP1 FBXL16 BPI TXNDC15 TNFRSF18 QTRT1 RCN2 SRM RPUSD4 CBLN3 RPL3 MS4A7 CCDC86 SHMT2 ARL1 DYRK2 RBFA CD81 LGALS2 MRPL50 SPOCK2 SLC25A35 DCTPP1 DNPH1 ZNF528 RPL12 CYC1 LRR1 RSL1D1 KLRC2 TCN2 PRPS1 SMAGP PATZ1 MRPL15 RPL38 ZNF880 NHP2 ABCB8 TMT1A SMDT1 CD180 GZMM CD72 TMEM156 SLC17A9 PEBP1 GCHFR RPS19 TNFSF9 KLK1 EIF3M PRDX4 HAGHL BEX5 HLA-DPA1 KLRC4 THAP7 HGH1 UMPS WDR54 TAF6L HSP90AB1 RPL9 LYZ GLOD4 NTHL1 LGALS1 VAMP8 TNFRSF13C PDIA4 FLT3LG DCTD ZNF600 BTF3 MRPL34 SLC52A2 NLRC3 MRPS35 DTWD1 RPL8 PHAX FGFBP3 TOMM7 NDUFAB1 PYHIN1 CD6 NOC3L GIMAP1 NPM1 ATF5 CHID1 MAF PPOX RLIG1 RPS21 RPS8 MZT2B RPS27A RPS29 RPL31 ARL4C SNRPD1 MRPL11 COG2 UBIAD1 RPL34 NIFK RPS23 RPL13 GPR18 NUCKS1 YBX1 P2RX5 CTSO RFXAP E2F5 KCTD6 RPS5 IER3IP1 ZNF510 JCHAIN ZMYM3 FCRL3 RPL7 MRPL23 SPRY1 TMEM238 CCDC107 ATG14 RPLP0 MRPL39 MAGOHB RPS11 TMPO GADD45GIP1 AFMID SLC33A2 MRPS26 FFAR1 PRF1 MTCH2 LFNG SIGMAR1 ADAM28 RPL17 ITPA SKIC8 RPP30 FKBP4 FCRL1 PLA2G15 ZNF232 S100A10 NUDT1 IL6 PSMG3 ETHE1 LY9 TGFBI PDK2 PPAN GLO1 AGK RP9 RRAS2 CENPV PGM3 DERL3 CMC1 PITRM1 PHF6 PPRC1 MCM3 PXMP2 FGFBP2 LBH BCAT2 CALR RPS18 MRPL24 ZNF275 CD300C PTGDR RAD50 ZNF480 ANXA2R CYBB MAGEE1 PLEKHA1 RPS15A LSM5 CCT7 MAGEH1 TM7SF2 RAB34 LSM7 GUF1 ATIC TMEM18 NR2C2AP APRT RPL6 HACD3 TIMM21 COMT DNAAF2 SNAI1 GPX7 MPV17 RPL23A TSFM MAGEF1 TMIGD2 CMTR2 EMP1 POP5 P3H1 FCRLB COL6A2 BEX2 SYNGR1 MTFP1 NCR3 ACP5 GPATCH4 SMARCB1
Column: 12915_2023_1658_MOESM5_ESM.xlsx-1_Differential_expression_genes-Gene_Symbol
Caption: matrix consisting of both COVID-19 and control samples to identify cells associated with COVID-19 [**5**]  Additional file 5. Table with differential expression genes in PACSI-identified cells associated with COVID-19 versus all other cells. Table with the Reactome pathways enrichment of upregulated genes in PACSI-identified cells associated with COVID-19. Table with full list of genes in COVID-19 signature. Table with the specificity scores of regulons in PACSI-identified cells associated with COVID-19

Genes (873): CD8A FBL COL6A2 UGDH DTWD1 IL32 DDX1 HINT2 ZNF703 TRMT61A CHCHD10 HIRIP3 HLA-DRB1 DUSP7 RPS5 ANO8 CNFN ACAA2 RPL18 CD8B RLIG1 PLEKHA1 FSTL3 EBAG9 MRPL10 KLRC3 KCNN4 NPM1 MPHOSPH6 ENOPH1 RPS17 SRM RPS11 PLXNA3 TNFRSF13B TGFBI FGFBP2 ATG14 EIF3L LETMD1 TSFM RPA4 CD79B CTSO IL7R PPOX BCCIP RAD50 RBFA IFNG CLUH RPS29 RAN REXO4 RPL17 TNFSF9 IKZF3 CD70 FAHD2A IGSF8 PRR5 BTF3 IMMT DPP7 ZNF22 ATP6V0E2 RHEBL1 ADISSP TESK1 MCM3 RPL18A TMA16 PEA15 DPH5 TCEAL1 PPIH C8orf33 KLHL42 POLR3D RPL4 HINT1 GZMM HLA-DPA1 P3H1 RPS15A SRPRB ACYP1 CCT7 PPM1K SH2D1B GLO1 C12orf57 CDC25B CCDC50 MATK MAGOHB RPL39 JCHAIN RSL1D1 ARMCX5 ATF5 NUCLEOLIN RRP9 CLIC3 WDR5 MZT1 FBXL8 CD52 SSRP1 WDR36 CD4 PTGDR FLT3LG SPON2 POLD2 ITGB7 CTSW CD3E HSPE1 NCOR2 FGFBP3 EIF2B1 SCX CLEC17A PDK2 LSM5 MRPS16 LMAN1 MRPS23 RNF125 PYURF RNF126 HSD17B10 PPIL1 NOLC1 TSEN54 DCTPP1 RPS3 ITM2C PIGM STOML2 VAMP8 IMP3 MRPS26 MAF NIPSNAP3A ACTR1B TXK FCRL6 P2RY10 ABHD14A NIFK TCEAL8 SDF2L1 PEG10 RPL11 IFT57 SLC25A35 RPLP0 HSPBP1 APEX1 PRIM1 RPL32 KLRC2 MAGEF1 ZSCAN9 EIF3G XCL2 ZMYND19 SNRPF PRMT1 PDCD7 RPLP1 CD22 RPL13 FBXO4 SMYD5 RPS21 CD200 RBM45 METRN QRSL1 TNFRSF13C ATRAID CD160 FBP1 ZCCHC18 ALDH3A2 LSR EEIG1 MRPL23 SLAMF1 MRPL12 ICMT TSLIG3B CYCS MS4A1 USP21 GGA2 YBX1 RPL34 HAGHL NAGPA AEBP1 MT1E NEIL2 NME2 MRPS12 IRF8 METAP2 DNAJC19 PSMG3 RAD17 ADAM28 STMN1 RPL10A TRAPPC6A ZNF331 EMC1 CD300C SEMA7A AIRIM GIMAP1 HLA-DPB1 MYDGF XPA OAF DDX54 GFER ZNF232 GPR18 EVL C15orf61 AKR1B1 FBXO21 RRP1B CD244 TCN2 ZNF600 SCRN2 MRTO4 DTX3 CYP2R1 DNPH1 MRPL3 RPSA NT5DC2 NOB1 HLA-DOA ANXA6 ARMC1 RPS6 LMNTD2 CALR TMEM42 PPAN LDHB DNAJA3 MTFP1 RPL13A PCBD1 PRDX4 RPUSD4 EXOG CD7 DPH2 CENPB NOC3L HAUS5 CCDC106 MRPL57 TM7SF2 PMVK RRN3 FLYWCH2 SLAMF6 SYNGR1 ETS1 NICN1 TTC16 HLA-DQB1 POLR1E THBS1 GPATCH11 SSBP4 ZBTB32 METTL17 MRPL15 SKIC8 CD3D GPATCH4 SLC52A2 TAF6L SNRNP25 NOC2L FCER2 ANXA2R ARL4C MLST8 EREG MRPL37 MS4A7 ABCE1 TIMM10 MAL TMIGD2 TBCCD1 TIMM21 RPL23A RANGRF MRPL17 ZNF275 ELAC1 NOM1 MRPL14 CD320 ANXA2 MRPL19 RITA1 AGK EXTL2 NMUR1 TMEM18 DYRK2 ZNF593 LYAR HGH1 NSMF CCR2 GADD45GIP1 KCTD6 PSMG1 DDOST BCL7A CPSF4 DCTD RPL12 CCL3L3 KLRB1 FCRL2 PPIA CNPY2 NUBP2 PHAX ZBTB10 CD180 WNT10A MRPL39 ZNF562 RPL7 LAX1 ADPRH PATZ1 ZNF584 RPL10 TRAF5 RPS28 CNPY4 MAGEE1 RPL36A SLAMF7 LSM2 RPS4X CCR6 PNO1 RPL41 IFT27 CBY1 PRCD FCRL1 GPX7 PGM3 LSM7 LRR1 DNAJC30 DNLZ FKBP4 RRAS RPL21 PDHB PNOC UQCC5 CD24 THAP7 PARP1 SPIB DHRS4L2 PET117 HSPD1 TMEM126A FGD2 CENPM CD2 HNRNPA1 VEGFB PRPS1 CYP2S1 CKS1B BLK BOP1 DEGS2 MRPL34 GNLY COG2 TMT1A SURF2 TMEM256 CCDC137 MTG1 RPL29 COQ4 MDH1 TBX21 ZNF598 WDR77 WDR11 G6PC3 COMT FAM20C RNASEH1 CHID1 HSP90AB1 ATXN7L3B COA3 IFRD2 TMEM238 RMDN3 PHYH IER3IP1 GZMA RPS16 TMEM176B ZNF639 COX6C HLA-DMB RPS27A MRPL11 RPS24 C1QBP PRDX1 SEC11C ITPA HSD17B8 TMEM147 FCRL3 DNAJC10 MRPS30 ZNF649 PPA1 DPAGT1 RPL6 POLR3H BHLHE41 OCIAD2 GCHFR GPER1 TRIM7 FOLR2 ENGASE EEF1B2 CNR2 RPS10 LY86 PAOX P2RX5 CENPV SUMF2 KLRC1 RAD23A TMEM134 TNNT1 TMEM209 RPS13 CMC1 THOP1 RIC3 SLC33A2 RPL24 NUDT15 MRPL24 CD3G MIS12 BCL11A RPL28 SRP68 EID2 ZNF860 MIF PON2 NACA EMP1 TNFRSF4 PASK CRELD1 SAMM50 GLOD4 EIF3E CDKN2A MAP3K12 VMA22 SMC2 BANF1 CCDC86 B4GALT7 CD69 ZNF48 MRPL50 SFR1 NEK3 CDK5 LFNG CALHM2 PRF1 GZMH RPL26 CD6 GPR183 CENPH ADGRG1 ACP2 CCR7 TRAPPC2L RPL37 FZD2 RPP25 DUS3L RAB34 MT-CO1 PJA1 RPL19 S1PR5 CD27 NSMCE3 SIGMAR1 DERL3 MZB1 RPS18 TFAP4 CD74 PLEKHF1 CCDC157 TSR2 PSMC3 HOXB2 ALG3 SNRPD2 IRF2BP1 GNL3 MYC HLA-DRA ZNF32 ZNF154 ASGR2 RPL37A NOA1 HLA-DMA AFMID NT5C3B UMPS RPL31 COMTD1 NDUFA9 P4HTM NAALADL1 LY9 SSBP1 QTRT1 EEF2 S100A10 DNAAF2 MYCL CYBB GIMAP6 PDIA4 CCL4 TCTN3 NKG7 PAFAH1B3 TUBGCP5 LGALS1 CES1 EEF1A1 TMEM186 RPS23 ISOC2 CBLN3 VDAC1 TMEM141 VPREB3 HOXB4 SMAGP MMP23B NUDT1 UBIAD1 ZMYM3 CCDC107 SLC17A9 MRPS11 TRMT13 DPP3 SHMT2 PIDD1 NDUFB2 OSBPL7 RRAS2 CRIP1 KIR2DL3 MARCO NUDT18 NHP2 RPL30 SDHAF1 ATIC EHMT2 RCN2 AFG3L2 RPL7A TMSB10 DUT BEX5 RPL35 RFXAP RPL5 PTMA SLC27A4 ETHE1 DEMA1 RANBP1 RPL8 RPS12 MRPS35 GPS1 HSPH1 KBTBD8 PUSL1 MAGEH1 PLPP5 RPS20 RHOH ZNF749 LBH SMARCB1 RPL9 RPS2 DEXI IL27RA PHB1 PTPMT1 TIMM13 SCIMP CLEC4G CX3CR1 ZNF302 RPLP2 FBXL16 TYW3 PHF6 GZMK SEPHS1 NUDT2 CD79A APRT VCAN PPRC1 SPOCK2 ITM2A CYC1 TOMM5 TCF3 SSB CCT8 HYLS1 PORCN RWDD2B MPI TMEM14A KLK1 HACD3 JMJD4 RP9 PLD4 REXO2 CCT4 SLC25A38 RPS27 MRPS17 FZD5 RRP7A COX7C HOPX NXPH4 RPS7 SLC25A4 UAP1L1 KLRF1 FCMR ENDOG CXXC5 SIT1 CD247 PRADC1 THEM6 MRPS18B STMN3 MPV17 MED9 EIF3M TOMM7 WDR43 TCL1A SNRPD1 RPS14 SRP72 E2F5 DTYMK NSA2 PDZD11 CEBPG SYNC SMDT1 KLRD1 NOP58 CETN3 PTGDS ACP5 SCAMP3 CXCR3 SDR39U1 RPL22 TXNDC15 PRMT6 IGLL5 RPL27A BOD1 FANCE TRIB2 POP5 CD72 ZNF480 KLRG1 FAM177B FFAR1 TOE1 SUPT7L IL6 AHNAK ZNF548 MZT2B CYP4V2 NOP16 MPEG1 NME1 GIMAP7 SUPV3L1 PEBP1 YDJC DNAAF1 PIGP RNASE2 SNAI1 NDUFAB1 GSTP1 ATP13A2 CUTA RPL27 WDR54 EIF3F MTCH2 TMEM156 RPL3 PHPT1 CTSF NOL6 PYHIN1 NLRC3 RPL14 CD81 GUF1 TRMT61B FCRLB STARD4 IL2RB GAMT RUNX3 PITRM1 NR2C2AP ERAL1 RPS19 CD19 RPS3A FCRLA SLFN12L RIOK2 ABCB8 ZBTB41 EOMES ZNF880 APOBEC3C CCDC167 ZNF528 FH BDH2 PARP2 CPOX ARL1 RPL35A FAM162A CDCA4 FUOM TMPO BEX2 BPI CXCR5 TNFRSF18 TRAF4 CMTR2 BCAT2 LYZ COPZ2 EXOSC5 PDCD5 HACL2 RPL23 SPRY1 GGCT RPP30 GEMIN4 MTX3 NUCKS1 NTHL1 HNRNPA1L2 EXOSC8 RPS25 GZMB PGAM5 CD163 ZNF76 TMEM102 GSPT2 RPL38 FCRL5 ERP29 ERCC2 LGALS2 HLA-DQA1 JMJD8 ANKRD39 HRAS RPS15 HMGN3 CFAP97 RPS8 UTP3 LPXN PYROXD1 FGFRL1 SLC25A6 ASF1A NOP56 LCK CYB5A AIMP1 PXMP2 GRWD1 RPL36 ZNF510 NKX3-1 CD40 TIMM44 KLRC4 RPL15 ZNF513 NCR3
Column: 12915_2023_1658_MOESM5_ESM.xlsx-3_Signature_genes-COVID-19_signature_genes

Genes (653): BARX2 ZNF99 RBBP8 ING5 SH3RF1 MRPS26 VAMP8 RPL15 HIF3A PGAM5 GPRC5A PSMD10 ZNF711 DEK BRD2 KIF2C EIF4EBP1 TNNT1 MBOAT1 OTX1 SFXN1 NEDD8 AP4S1 KNSTRN NME1 NUP43 MLANA RSL24D1 YTHDF2 RERG DYNLRB1 CDC27 ZNF680 ESYT2 NET1 LRRC58 PKP4 MSMO1 COX7C RAD23B CEBPZ APOBEC3F GUK1 LAPTM5 PELI1 SPAST XPR1 UCHL1 H3-5 CWC25 COQ4 DTX3 HSPA1B PTTG1 ANKRD36B PPIG SPARC DBI CHD6 BYSL SGCB LAMC2 IMMP2L DDX18 ACTG2 ITGB2 FAM185A FAM111B EXOSC5 HLA-DRB5 GRAMD2B FOXC1 VPS45 ARPP19 ZNF621 WAC PHB1 RIPK4 DIAPH3 RASSF8 FANCI NRG1 APEX1 TPM2 RCN2 PCBD1 TOMM20 ZNF493 MRPL14 COXFA4 BMPR1A NUTF2 RPS19BP1 TFAP2A SMC1A DSG2 CTBP1 FOXP4 MBOAT2 SEMA3C YPEL1 PSMA1 COL4A5 RPA3 BRD4 MRPS15 PCNA PRTFDC1 CTTNBP2NL TIGD1 TNS4 PCYOX1 C6orf52 BCS1L EPAS1 RTN3 HMGB2 SRGN NDUFC1 CEP41 COX17 SLC1A5 RPL23 AGRN KIF1A DDAH2 VBP1 ZNF850 RABIF CNTNAP3B DCLRE1C ABCB6 PLOD2 PMPCA ZNF124 POMP NLRC3 MEAF6 IFT25 FADS2 RFC4 FAM162A HSPA8 SF3B4 PAF1 TYW1 IQCJ-SCHIP1 HMGCS1 KRT83 LTBP1 SFN POLR2B NUF2 RPS21 SRRT CA3 IGF1R MLF2 IK HLA-DMB FBXO17 HEY2 APOBEC3B RASSF3 ECRG4 FARSB FUT1 PIN4 PCBP2 IBA57 RAB21 TK1 RPS10 SDHAF1 TTK OS9 TRIP13 TMEM67 SPIN1 RAP1GDS1 ADK MYSM1 EMP2 NME4 CACUL1 COQ9 SOCS6 UBE2Q1 EYA3 ANKRD12 NF2 PTPRS EIF4B WASF2 BNIP3L DNMT3A TRAPPC5 OPHN1 CUL2 CA9 XBP1 AMOTL2 ARL6IP1 HNRNPH3 NGRN ZNF462 SLC39A6 TNFRSF12A RHD PNPT1 GADD45GIP1 CBR1 AP3S1 SORD DCUN1D1 PRPF38B SOD1 BNIP3 DHCR7 FOXO3 ARGLU1 TM7SF3 TMEM87A YARS2 SMC4 BDP1 XRCC5 RPL28 MTLN TAF6 MRPS24 LGR4 UTP23 NARS1 NCAPG2 MDK PTK7 WDR45B ZNF397 MCUR1 LRP6 HEBP2 CHRM3 KRT17 DMC1 CRIP2 CCDC125 FBXW9 RAB1A PSMB3 LHPP TMEM18 SCRG1 DDOST PPP1R12A MED19 EEF1D TAS2R20 B4GALT3 RREB1 TIA1 ABHD11 NOTCH3 ALDH9A1 COL17A1 ASAP2 CBY1 RPLP2 NDUFA7 HIGD2A PPM1D SLC35A3 TGFB2 MAPK8 PEX11B SOX9 OVCH2 KIFAP3 SNAPC2 CHST5 H2AC20 DSEL RIT1 SLC39A4 KPNA2 C1orf174 SHC4 SRPK1 MAGED1 ADSS2 GGH XKR9 SDK2 PFKFB2 PRPF8 GOSR1 RBM25 TAGLN UPF2 TAF11 SLC25A37 GRP UBE2T NFATC3 GPATCH2 EXOC3 RPL37A ZNF562 CAP1 RPL35 MTMR12 LPP CCNT2 LSM12 PACC1 BIRC5 UQCR11 RANBP1 SS18 CDH3 ARL3 RPS9 NMNAT3 TERF1 PHGDH TVP23C UQCRFS1 OTUB1 LCLAT1 SCD5 SLC30A9 VMP1 MRPS27 CNBP SSRP1 DAZAP1 S100A11 NTHL1 MTF1 SLMAP KCNMB1 CALU ARHGEF12 LAMB3 RAD18 MCM7 CENPN SMPD4 CFAP68 CCDC6 CPNE1 ELAPOR1 SS18L2 MARVELD3 PDGFA TBCCD1 EFHC1 TET1 CDK6 GALNT3 RING1 CNN1 SERF2 RCOR3 NCBP2AS2 HIBCH ENTPD2 HEATR5A PSMF1 ZNF274 MAP7 S1PR2 PARK7 CSRP1 NCK1 PDLIM5 TP63 HTRA4 RHOB AHCYL1 MAPK1IP1L MYH11 PFN1 EFNA5 RPL37 GIT1 AURKB UBXN11 ZNF518B MAP2K7 DCTPP1 KLHL28 USP21 WDR35 SNRPD1 OGFOD1 PRRC1 POLR3F SEC61G PALLD MAB21L3 TIGD7 IRX2 TPRKB STK3 MGST3 C15orf40 VPS53 PSMB7 NEK5 NDUFS6 KIF1B CRIPT CCBE1 SDC4 LCP2 TFB2M TUBG2 PDE5A PXMP4 UGT8 NQO1 ACYP1 STMN1 HINT3 GRHL3 PSAT1 NCOR1 RPS6KA6 CHMP3 MIEN1 COX7A2L HLA-DRB1 ANP32A YTHDC1 METTL14 ZNF471 SAMD12 ELOF1 POP7 RPS15A GLTP SIX4 USP1 HOOK1 UBA52 MKI67 TMPO HNRNPDL PPP1R14A GPM6B SLC35E1 ROPN1B GTF2I SLC25A32 ERC1 DAP3 GNAI3 NDUFV2 MYLK ZNF566 RWDD1 KRT86 FGFR1 LRRC23 ARHGEF17 PMS2 SNAPC3 FLVCR1 DMKN UBE2R2 TBX19 FAT1 DHPS ERGIC2 C1orf56 COQ3 CCT7 ID4 RCC1 HLA-DRA GGPS1 TRAPPC2 PRXL2A FLOT1 CYB5R3 THEM4 DSG1 ACTN1 VRK1 GMEB1 RIOK3 KRAS CENPE KLK6 ZNF490 SP4 HIPK3 ITGB6 KRT6A BCL6 ASB6 LSP1 KRT16 TPX2 UBE2L3 FRRS1 GDE1 PCNP AARSD1 XRN2 ARF4 NHERF1 IPO9 ZBTB18 CDC20 VIM JTB METTL2A TMEM258 EDN3 FARP2 SPDL1 ALKBH6 PCCB OAZ1 MAP2 RNF2 STAC2 KRT5 RPS2 MPDZ POC1B-GALNT4 TRIM35 KANSL1 YIPF2 PSMB6 UBE2B GSN NDUFAF7 SMC2 CASK CDK12 NRXN3 RBPMS CKAP2L C4orf46 ME2 FLCN ARHGAP21 SRD5A1 HMGB3 ZYG11A RRBP1 HDLBP NOP2 PSMD14 C13orf42 SLCO1A2 PPP6C NT5C3B C19orf33 FOXK1 TMOD1 MRPL48 NPIPA1 HSPA9 METTL2B SLC19A2 HES1 CCNL2 MUC5B AGAP1 SEMA3E PRPF31 CHPT1 LRPAP1 CREBZF SMIM7 NDUFB2 TANC1 SUPT16H NDUFS7 LANCL1 RFT1 TTC33 FBXO32 IRX1 ATP5F1A SPG21 YOD1 UGDH RAB11FIP4 TYW1B CCHCR1 TRAF3IP2 ZKSCAN3 ZXDC DTYMK SUPV3L1 SMPDL3B MESD UTP20 TROAP PLEK HILPDA TTC3 RBM34 EIF4G1 RPS27 PHF14 TBCE WBP2 ALDOA MRPL35 EPS8 SAT2 IMMP1L FZD3 TRIM45 TBL1XR1 HMBS MT1X LEPR RAD51AP1 DBN1 STEEP1 MLLT6 KIAA1143 CDK1 KDM1B MTFR1 TRIM29 GLRX3 FOXRED2 KIF3A RNF7 NINL ZNF664 ZNHIT1 MTMR2 SRC CSTF3 ZNF738 MRPS35 PSMC6 CCDC181 RAB13 POLR2K RPL18A NUDC KXD1 RPL4
Column: 12915_2023_1658_MOESM3_ESM.xlsx-1_Differential_expression_genes-Gene_Symbol
Caption: identify cells related to poor survival. We applied PACSI on a single-cell dataset of 15**3**  Additional file 3. Table with differential expression genes in PACSI-identified cells associated with poor survival versus all other cells. Table with the Reactome pathways enrichment of upregulated genes in PACSI-identified cells associated with poor survival. Table with full list of genes in prognostic signature. Table with the specificity scores of regulons in PACSI-identified cells associated with poor survival

Genes (227): POLR2B ID4 VMP1 PCCB UCHL1 IQCJ-SCHIP1 MT1X DIAPH3 TFAP2A IMMP1L ZNF518B ABCB6 TBCE PCNA SEMA3C GDE1 SCRG1 SNAPC2 TFB2M KRT17 TP63 FLOT1 SLMAP EXOSC5 LCLAT1 SUPV3L1 SDHAF1 CHPT1 ZNF462 ITGB6 RPL37A RPS21 SAT2 WDR45B CENPE SRC GALNT3 METTL14 TROAP FARP2 SLC19A2 TRAPPC5 SHC4 CA3 SH3RF1 DCTPP1 KIF2C FADS2 ARHGEF17 UBE2R2 NINL SOX9 HILPDA FBXW9 LAMC2 NPIPA1 RABIF CDH3 MAP2 WDR35 ARHGEF12 MRPL48 TGFB2 RFC4 GRAMD2B USP21 SSRP1 KRT5 TTC33 APEX1 TMEM67 CFAP68 BYSL EDN3 RPA3 CDK1 TNS4 DAP3 COL17A1 CSRP1 APOBEC3B COQ9 RAD18 TBX19 MRPS27 MAPK8 RCC1 SFN EXOC3 HIBCH DMKN SMIM7 AMOTL2 COL4A5 NUF2 PDE5A TYW1 RERG DBN1 MYH11 CTTNBP2NL IMMP2L ROPN1B PHF14 YIPF2 PALLD MRPS35 RIPK4 PLOD2 TUBG2 NCBP2AS2 MRPS26 KNSTRN CASK EFHC1 KLK6 ALKBH6 SDK2 TRIM29 ACYP1 MTFR1 BARX2 PKP4 KRT83 KCNMB1 H2AC20 CKAP2L DHCR7 AURKB TIGD7 MPDZ DTYMK RBBP8 CNTNAP3B C6orf52 USP1 TPX2 BMPR1A ASAP2 SMPDL3B PTK7 RING1 TET1 TPRKB COQ3 SLC1A5 YOD1 NMNAT3 RBM25 KRT16 LTBP1 OTX1 PTTG1 TNFRSF12A SMC4 KIF1A PPP1R14A DSG1 PDGFA TTK MAP7 PSMA1 NOP2 HMBS VAMP8 CCDC181 GRHL3 PMS2 PHGDH IRX2 OVCH2 PCBD1 C19orf33 ENTPD2 FANCI UBE2Q1 HSPA1B TANC1 TAGLN CRIP2 DAZAP1 RAD51AP1 AGAP1 SPDL1 IRX1 TPM2 ARHGAP21 DTX3 TAS2R20 DHPS SOCS6 SRD5A1 BIRC5 ZNF711 NTHL1 CA9 COX17 DYNLRB1 MYLK SORD SLC39A4 CNN1 TOMM20 AGRN SPARC ADK ECRG4 MKI67 SMPD4 GRP STK3 ACTG2 KPNA2 LRRC23 LGR4 PSMF1 NOTCH3 CBY1 FOXO3 ERC1 FAM185A MTLN UTP20 LRP6 LAMB3 CSTF3 EPAS1
Column: 12915_2023_1658_MOESM3_ESM.xlsx-3_Signature_genes-Genes_in_prognostic_signature

Genes (73): NECTIN4 H2BC5 SLC5A1 TMEM40 KRT6C PLEK2 CSTB TACSTD2 IKZF3 ANXA3 RNF125 SRGN TGFA TM4SF1 DHDH LYPD3 S100A14 GJB2 S100A9 RNF39 RAET1G GPRC5A PRSS8 PPM1K LAMB3 GJB6 CD84 GJB4 ZC3H12D CLDN4 KRT7 GRHL3 WNT7A ELF3 EFNA1 KRT15 DSC2 CSTA SDC1 KRT16 KLK5 SOX9 MALL ST6GALNAC2 MSLN IFITM2 S100A2 GRB7 MBD3L1 TRMT1 RAP2B KLK10 TNS4 ECM1 TROAP CYSRT1 KRT81 CDH3 TSC22D3 ENTPD1 SDR16C5 CD24 IL36G PERP MYO1B SPINT1 KRT6B CDA HCAR2 ZNF750 S100A8 DQX1 ADAMTS4
Column: 12915_2023_1658_MOESM2_ESM.xlsx-1_Differential_expression_genes-Gene_Symbol
Caption: The top three regulators were JUND, JUNB, and FOSB (Fig. 3D and Additional file **2**)  Additional file 2. Table with differential expression genes in PACSI-identified cells associated with HNSC versus all other cells. Table with Hallmark pathways enrichment of differential expression genes between PACSI-identified cells associated with HNSC versus all other cells. Table with full list of genes in HNSC signature. Table with the specificity scores of regulons in PACSI-identified cells associated with HNSC

Genes (63): KLK10 GJB2 CSTB CYSRT1 ST6GALNAC2 RAET1G TGFA EFNA1 CLDN4 GPRC5A LYPD3 WNT7A NECTIN4 GJB6 KRT16 KRT6C S100A9 SLC5A1 MSLN SPINT1 TMEM40 LAMB3 H2BC5 DQX1 IL36G KRT6B HCAR2 CSTA S100A14 ANXA3 TNS4 MYO1B S100A8 TRMT1 ECM1 CDA KRT15 TM4SF1 CD24 RNF39 MBD3L1 TACSTD2 S100A2 PLEK2 GRHL3 DSC2 KRT7 ELF3 GJB4 MALL PERP KLK5 DHDH SOX9 GRB7 KRT81 SDR16C5 ZNF750 CDH3 TROAP SDC1 RAP2B PRSS8
Column: 12915_2023_1658_MOESM2_ESM.xlsx-3_Signature_genes-HNSC_signature_genes

Genes (272): APOBEC3A CFD VAT1 S100A9 CRYAB PLA2G7 HCK IL4I1 MAGEA1 VCY1B LILRB5 CD14 PPP1R17 CALHM6 CCNB2 MSR1 GNG12 GAGE2A HSD11B1 LILRA3 CCL24 EVA1A TREM2 HLA-DOA HSPA2 UCHL1 KLRC3 TUBB3 NPY TYRP1 HLA-DQB2 KLF13 IGSF6 LILRB2 APOC2 CDH19 BIRC5 CSAG1 PIR CDK1 CD300C STMN1 MIA SLC24A5 CDC20 MS4A6A SEMA4A CKB MFGE8 SPP1 CHIT1 ITGA3 TMEM176A CD74 HACD1 GAPDHS P4HA2 FCRL1 GSTP1 TRIM2 LY86 LZTS1 ETV4 PBK C3 GAGE4 HSPB8 LILRB4 MS4A7 CSF1R PILRA S100A13 HLA-DRB5 KIF2C CSPG4 S100A6 ENTHD1 S100B MAEL IL1RN PMEL C1QA TMEM98 VCX3A AIF1 VCAM1 PLXDC2 GJC3 FCGR3A PFN2 HLA-DQA2 CCL19 CCNB1 FCGR1A KIR2DL4 LST1 ST6GALNAC2 GPR34 PDE10A NCF2 MAGEC2 CSF3R G0S2 SERPINE2 S100A1 F13A1 MITF TIMP3 QPCT RNASE6 IL18 HLA-DMB TMEM176B PTGR1 TNFSF13 HAMP SEMA3B MAGEA6 ITGAX HLA-DQB1 PON3 ALX1 GDF15 LGALS3 CXCL16 DLX5 PLA2G2D TRIML2 MMP12 UBE2C UCN2 CITED1 CXCL8 LILRA5 FXYD3 ADAP2 NELL1 STXBP1 CYBB RDH5 GAGE6 HLA-DMA TUBB4A HLA-DPA1 TRIM63 TCN1 CCL3L1 KDELR3 SNCA SLAMF8 LYZ CD86 C1QC CDH1 CXCL12 EDN3 FBP1 SLCO2B1 NEFM CD1B FOLR2 XAGE1B KIT HLA-DQA1 GYG2 SLC7A7 FCER1G GJB1 CD180 FSTL3 TYMS NGFR TYROBP FPR1 VSIG4 MOK LGALS2 MS4A4A KRABD1 OCA2 CXCL2 ST3GAL4 MNDA CXCL11 MATN2 MAGEA12 EMP1 RCAN1 LRRC25 GAGE2E XAGE1A FGL2 CXCL10 NSG1 BCAN HLA-DPB1 ALDH2 RLBP1 CDCA3 PLEK ROPN1B PAGE2 PROS1 BAMBI PAGE2B TNFRSF12A ADAMTS1 MLANA GPR143 MLPH FPR3 CD163 GPR84 HLA-DRB1 CLEC10A MPZ MCAM SLC26A2 CKS1B ADORA3 TUBB2B IL6 CNN3 CCL2 RAB17 RASSF4 IL1B MPEG1 JCHAIN ATP1A1 BIRC7 PLD4 APOD LMNA HMOX1 TYR CCL8 PLAU PCDHGC3 CDK2 GAGE2B ADAMDEC1 TTC8 IL3RA CD68 MARCO TMEM255A HAVCR2 PAEP PLK1 ERBB3 MAGEA3 PLBD1 FCN1 CAPN3 ROPN1 LGALS1 CA8 NCF1 STK32A HLA-DRA P2RY6 LILRA4 CCND1 CXCL9 C1QB CTTN MAGEA2B GAGE2D CXCL3 IFI30 NEFL
Column: 12915_2023_1658_MOESM4_ESM.xlsx-1_Differential_expression_genes-Gene_Symbol
Caption: and was illustrated that could regulate ICI gene expression and anti-tumor immunity in melanoma [**4**]  Additional file 4. Table with differential expression genes in PACSI-identified cells associated with good immunotherapy response versus all other cells. Table with Hallmark pathways enrichment of differential expression genes between PACSI-identified cells associated with good immunotherapy response versus all other cells. Table with full list of genes in PACSI-derived signature associated with good immunotherapy response. Table with the specificity scores of regulons in PACSI-identified cells associated with good immunotherapy response

Genes (144): TMEM255A KIT VCY1B APOC2 ST3GAL4 LMNA PDE10A LZTS1 ROPN1 CDH1 BIRC5 EMP1 GAGE2E SEMA3B TYR CSPG4 EDN3 CNN3 KDELR3 CDH19 MATN2 TRIM63 CCND1 P4HA2 LGALS3 UBE2C SNCA OCA2 MAGEA2B RCAN1 S100A1 NGFR MAGEA12 PAGE2B ATP1A1 SLC26A2 HACD1 MAGEA3 MIA NELL1 STK32A MAGEA6 GAGE2A RLBP1 ST6GALNAC2 TYMS CDK1 ROPN1B BIRC7 GAGE2D GJC3 GAGE6 S100B KIF2C GSTP1 TUBB4A CITED1 GAGE4 EVA1A BAMBI GNG12 PFN2 TMEM98 XAGE1A TUBB2B NEFL TUBB3 PTGR1 CCNB2 MITF CDC20 NEFM ERBB3 MAEL MFGE8 CCNB1 GYG2 PCDHGC3 PLK1 GDF15 CKS1B QPCT PAGE2 VAT1 HSPA2 S100A6 ETV4 STXBP1 RAB17 PAEP MAGEC2 SERPINE2 XAGE1B VCX3A PPP1R17 FSTL3 GPR143 TCN1 ADAMTS1 MLPH CDK2 CTTN KRABD1 MCAM FXYD3 LGALS1 PBK CDCA3 NPY SLC24A5 BCAN RDH5 UCHL1 CKB PIR CRYAB GJB1 TRIM2 HSPB8 DLX5 PMEL STMN1 MOK ENTHD1 TNFRSF12A PROS1 ITGA3 CA8 NSG1 MAGEA1 TIMP3 CAPN3 TTC8 TYRP1 TRIML2 S100A13 GAPDHS UCN2 CSAG1 ALX1 APOD MPZ MLANA GAGE2B
Column: 12915_2023_1658_MOESM4_ESM.xlsx-3_Signature_genes-Genes_in_PACSI-derived_signature_associated_with_good_immunotherapy_response

Paper: PMC10354926
